Paper: PMC3158269
Gene lists read by software from the paper's tables and supplementary files (Rummagene). Names were converted to human gene symbols, whatever the organism studied; row order is not kept.

Column: v1.xml-Table_1-GeneSymbol
Genes (22): SREBF1 ENO1 CASP3 SRSF1 ACADL LDHC G6PD ATP5MC1 TNFAIP6 PKM ALDOA HK1 IDH3B ATP2B1 GAPDH ACSL3 PGK1 MAPK8 PGD CASP8 PDHA1 TNF

Column: v1.xml-Table_2-GeneSymbol
Genes (6): ACADL TNF ALDOA LDHC ACSL3 SRSF1
